Gene lists read by software from the paper's tables and supplementary files (Rummagene). Names were converted to human gene symbols, whatever the organism studied; row order is not kept.

Genes (1798): AAAS, ABCA1, ABCA7, ABCB1, ABCB9, ABCE1, ABCG5, ABCG8, ABHD15, ABHD16A, ABHD16B, ABITRAM, ABTB3, ACAA1, ACADL, ACADM, ACAN, ACE, ACKR3, ACMSD, ACOXL, ACP1, ACP2, ACP7, ACRBP, ACSM1, ACSM2A, ACSM2B, ACSM5, ACTA1, ACTB, ADA, ADAM10, ADAM29, ADAM30, ADAMTS1, ADAMTS14, ADAMTS19, ADAMTS20, ADAMTS5, ADAMTSL3, ADAMTSL5, ADAR, ADCY5, ADGRB1, ADGRE1, ADGRF4, ADH4, ADNP, ADRA2A, ADTRP, AFG1L, AGAP5, AGBL2, AGBL4, AGER, AGFG1, AGFG2, AGK, AGPAT1, AGPAT2, AGPS, AGXT2, AHCY, AIF1, AIMP1, AKAP13, AKAP5, AKNA, AKR1D1, AKT3, ALDH5A1, ALDOA, ALG10, ALG10B, ALG1L2, ALKAL2, ALKBH2, AMBRA1, AMHR2, AMIGO2, AMY2B, ANAPC10, ANGPT2, ANGPTL6, ANK1, ANKH, ANKHD1, ANKHD1-EIF4EBP3, ANKIB1, ANKRD11, ANKRD13B, ANKRD31, ANKRD40, ANO6, ANTXR1, ANTXR2, ANXA11, AOC3, AP1G1, AP2A2, AP4M1, APBB1, APBB3, APH1B, APOA1, APOA4, APOA5, APOBEC2, APOBEC3B, APOC3, APOE, APOL6, APOM, APP, AQP4, AREL1, ARF5, ARFIP2, ARHGAP1, ARHGAP11A, ARHGAP44, ARHGAP45, ARHGDIG, ARHGEF1, ARHGEF10L, ARHGEF37, ARID2, ARID3A, ARL17A, ARL17B, ARL2, ARL4D, ARL6IP4, ARMC3, ARMC7, ARMC9, ARMS2, ARPC1A, ARPC1B, ARPP19, ARSJ, ART3, ASIC2, ASNSD1, ASPM, ATAD2B, ATF5, ATF6B, ATG13, ATOSA, ATP1A3, ATP5MF, ATP5MF-PTCD1, ATP5PD, ATP8B4, ATPAF2, ATRIP, AURKA, AXIN1, AXIN2, AZGP1, B4GALT7, BAG1, BAG5, BAG6, BAMBI, BBC3, BBIP1, BBS2, BCAR1, BCKDK, BCL9L, BDNF, BEND5, BEST1, BEST4, BFSP1, BHMT, BIN1, BLNK, BLOC1S1, BMS1, BOP1, BPI, BRD4, BRMS1L, BRWD1, BTBD16, BTBD19, BTBD9, BTF3L4, BTNL2, BUD13, BUD31, C11orf68, C12orf57, C14orf93, C16orf82, C17orf107, C17orf58, C19orf53, C19orf73, C1QBP, C1QTNF4, C1QTNF9B, C1S, C1orf141, C1orf94, C2, C2orf69, C4B, C4BPA, C4orf50, C4orf51, C6orf47, C8orf33, C8orf88, CABYR, CACHD1, CACNG6, CACNG8, CADPS, CALB2, CALCRL, CALML3, CALML4, CALML5, CAMK4, CAMKK2, CANX, CAPZB, CARF, CARTPT, CASP9, CASS4, CAT, CATSPERH, CBX3, CBX5, CBY3, CCDC112, CCDC116, CCDC149, CCDC15, CCDC158, CCDC25, CCDC28A, CCDC66, CCDC83, CCDC9, CCDC9B, CCNB1IP1, CCNE2, CCNT1, CCNY, CCT4, CCT6B, CD14, CD27, CD2AP, CD302, CD33, CD38, CD4, CD46, CD55, CD5L, CD63, CD79A, CD8B, CDC26, CDC42EP2, CDCA4, CDCA5, CDCP1, CDIPT, CDK1, CDK2AP1, CDK6, CDR2L, CDRT4, CDYL, CEBPZ, CEL, CELA2A, CELA2B, CELF1, CELF3, CENPC, CENPE, CEP152, CEP57, CERK, CFAP300, CFHR2, CFHR4, CFHR5, CHADL, CHD4, CHID1, CHP2, CHRM3, CHRNA2, CHRNA9, CHRNB2, CHRNE, CHST15, CHST4, CHST6, CIAO2A, CIITA, CIMAP2, CISD1, CKAP2, CKAP5, CKB, CLBA1, CLCN6, CLDND1, CLEC12A, CLEC16A, CLEC18A, CLEC1B, CLEC2A, CLEC2L, CLEC3B, CLHC1, CLIC1, CLN6, CLN8, CLP1, CLU, CMTM7, CNMD, CNN2, CNPY4, CNTNAP3, COA8, COL16A1, COL22A1, COL23A1, COL25A1, COL7A1, COL9A1, COP1, COPS2, COPS6, COPZ1, CORO6, COX8A, CPPED1, CPSF4, CR1, CR1L, CR2, CRADD, CRB1, CREB5, CRH, CRHR1, CRIP1, CRIP2, CRISPLD2, CRTAP, CRX, CRY2, CSMD2, CSNK1G1, CSNK2B, CST11, CSTF1, CSTPP1, CTF1, CTNNAL1, CTRB1, CTRB2, CUL1, CXCL10, CXCL11, CXCL9, CXCR5, CYB561, CYP21A2, CYP24A1, CYP27A1, CYP3A4, CYP3A43, CYP4A22, CYP4F8, CYP4Z1, CYSTM1, DAB1, DAB2IP, DACT3, DAGLB, DAPK1, DAPK2, DAPP1, DCAF16, DCDC1, DCLK2, DDAH2, DDB2, DDHD1, DDN, DDX24, DDX41, DECR2, DEFA1, DEFA1B, DEGS1, DEPDC1, DEXI, DHODH, DHX33, DIABLO, DIRAS3, DIS3L2, DISC1, DKK3, DLEC1, DLST, DLX2, DMBX1, DMRT1, DMTF1, DNAH5, DNAH8, DNAJB14, DNAJC11, DNAJC14, DNAJC15, DNASE1, DND1, DNM2, DNTT, DOC2A, DOK3, DOP1A, DPM1, DPP4, DPRX, DPY19L4, DRAP1, DRC11, DRC3, DRC4, DTNB, DTWD1, DUSP10, DUSP12, DUSP26, DYDC1, DYDC2, DYNLT4, DYRK3, E2F8, ECH1, EDEM2, EEF1D, EFCAB12, EFCAB13, EFCAB3, EFCAB5, EFEMP1, EFHD2, EFR3A, EGF, EGFL7, EGFL8, EGR1, EHMT2, EIF1B, EIF2AK3, EIF2B3, EIF2D, EIF3G, EIF4EBP2, EIF4EBP3, EIF4G3, ELF5, ELL, EMCN, EMG1, EML5, EML6, EN2, ENO3, ENPP1, ENPP2, ENTPD3, EP300, EPHA1, EPHA5, EPHX2, EQTN, ERFL, ERICH5, ERLIN1, ERO1A, ERVV-1, ERVV-2, ESPL1, ETF1, ETFB, ETFDH, ETHE1, EXOSC7, EXTL3, F13B, F2, FAM114A1, FAM131B, FAM133B, FAM135A, FAM161A, FAM171A2, FAM177B, FAM180B, FAM193A, FAM193B, FAM219B, FAM220A, FAM222A, FAM227B, FAM228B, FAM76B, FAM81B, FAU, FBLN5, FBRSL1, FBXL18, FBXL19, FBXO24, FBXO25, FBXO32, FBXO47, FBXW8, FCF1, FCGR2A, FCGR2C, FCGR3A, FCGR3B, FCRL1, FDCSP, FEM1C, FERMT2, FGF7, FIMP1, FKBP7, FKBP8, FKBPL, FKTN, FLRT2, FLT3LG, FNBP1L, FNBP4, FOLH1, FOSL1, FOXL2, FOXL2NB, FOXO3, FPR1, FREY1, FRYL, FSCN1, FSCN3, FSD1L, FSIP1, FSIP2, FST, FSTL1, FXYD5, G6PC1, GABPB1, GAL3ST4, GALNT18, GALNT8, GALR3, GAPDH, GBP5, GBP6, GBX2, GCAT, GCC1, GDF15, GGT7, GGTLC2, GID4, GIMD1, GIT1, GJA5, GJC3, GKN1, GLP2R, GLS2, GLYATL3, GLYR1, GNAT3, GNB1L, GNG8, GNPNAT1, GNRHR, GOLGA6L4, GOLGB1, GOLT1A, GOSR1, GP1BA, GPANK1, GPATCH11, GPATCH8, GPC2, GPHRA, GPR141, GPR149, GPR155, GPR161, GPR176, GPR179, GPR27, GPRC5B, GPSM3, GPX4, GRAMD4, GRIN3B, GRN, GTF2F2, GTF3C5, GTSE1, GYPA, H1-0, H1-8, H2AC17, H2AZ1, H2BC10, H2BC17, H2BC9, H3C12, H3C8, H4C14, H4C8, HARS1, HARS2, HAUS3, HBA1, HBA2, HBEGF, HBM, HBQ1, HBZ, HCAR1, HCAR2, HCAR3, HCRTR1, HDGFL3, HECTD3, HEPACAM, HFM1, HIC1, HID1, HIRIP3, HLA-B, HLA-DOB, HLA-DQA1, HLA-DQB1, HLA-DRA, HLA-DRB1, HLA-DRB5, HLTF, HMGCL, HMHB1, HNMT, HNRNPA1, HNRNPA1L2, HNRNPA2B1, HNRNPL, HOATZ, HOPX, HOXD3, HOXD4, HOXD8, HOXD9, HP1BP3, HPD, HPX, HSD3B7, HSF1, HSF5, HSPA2, HSPA6, HTRA1, HYDIN, ICA1, ICA1L, IDH2, IFFO1, IFITM10, IFNA1, IFNA13, IFNA14, IFNA16, IFNA17, IFNA2, IFNA5, IFNA6, IFNA8, IFNE, IFNGR2, IFT122, IFT38, IFT70A, IGDCC4, IGF2BP3, IGFL1, IGIP, IGLON5, IGSF10, IK, IL10, IL15, IL2RA, IL34, IL40, INAFM1, INAFM2, INAVA, ING4, INHBB, INO80E, INPP5K, INSM2, INSRR, INTS2, INTS4, INTS8, INVS, IPMK, IQCK, IQGAP2, ISG20L2, ISYNA1, ITGA2, ITGA2B, ITGA8, ITGAM, ITGB3, ITGBL1, JMJD8, JPH2, KANK4, KANSL1, KANSL1L, KANSL2, KAT8, KBTBD4, KCNA2, KCNJ12, KCTD2, KCTD4, KDELR2, KDM2A, KDM3B, KDM4B, KDM4D, KIAA1143, KIAA1671, KIF11, KIF12, KIF15, KIF21B, KIR2DL1, KIR2DL3, KLF3, KLF7, KLHDC1, KLHL29, KLHL9, KNCN, KNOP1, KPNA2, KPNA7, KPNB1, KRIT1, KRT14, KRT16, KRT17, KRT33A, KRT9, KRTAP10-10, KRTAP10-11, KRTAP10-12, KRTAP12-1, KRTAP12-2, KRTAP12-3, KRTAP12-4, KRTAP5-10, KRTAP5-6, KRTAP5-9, KYAT1, L3MBTL2, LACTB2, LAG3, LAMA4, LAMB3, LAMTOR3, LAMTOR4, LAPTM4B, LAPTM5, LASP1, LAYN, LBP, LDB3, LEPR, LEPROT, LGALS4, LIAT1, LIG3, LILRA3, LILRA5, LILRB2, LILRB4, LIME1, LIN7B, LIN7C, LIPC, LIPG, LIPN, LMTK1, LMTK2, LPAR5, LPCAT3, LPO, LRCH4, LRIG3, LRP4, LRRC20, LRRC25, LRRC37A, LRRC37A2, LRRC58, LRRC66, LRRC8D, LSMEM1, LST1, LTC4S, LUC7L, LUC7L3, LVRN, LY6G5B, LY6G5C, LY6G6C, LY6G6D, LY6G6F, LYNX1, LYPD2, LYPD5, LYRM9, LZTS2, MACF1, MADD, MAFK, MALT1, MAML1, MAP2K3, MAP3K20, MAP6, MAPK8IP1, MAPRE2, MAPT, MARCHF10, MARCHF7, MARCO, MARK1, MARK2, MARK3, MARVELD3, MAS1L, MASP2, MAT1A, MATK, MATN1, MAVS, MBD4, MBLAC1, MBNL1, MCC, MCCD1, MCF2L, MCM7, MCRIP2, MED12L, MED13, MED24, MEF2C, MEPCE, METRNL, METTL14, METTL25B, METTL2A, MFAP4, MFF, MFSD2A, MFSD6L, MGAT4B, MGMT, MICAL3, MICB, MIER1, MINAR2, MINDY2, MINK1, MIP, MIPEP, MKI67, MKNK1, MLNR, MLPH, MMP19, MMP2, MND1, MOCS3, MORC3, MORN2, MPHOSPH9, MPIG6B, MPO, MPPED1, MRI1, MRLN, MRNIP, MRPL16, MRPL42, MRPL43, MRPL45, MRPL49, MRPL54, MRPL58, MRPL9, MRTFB, MS4A15, MS4A2, MS4A3, MS4A4A, MS4A4E, MS4A6A, MS4A6E, MSH5, MSRA, MT1E, MTA1, MTAP, MTCH2, MTDH, MTHFR, MTMR2, MTMR4, MTRFR, MTSS2, MUC5B, MUC6, MUC8, MUCL1, MVB12B, MXD4, MYBPC3, MYCL, MYD88, MYH7B, MYL1, MYO1B, MYO7A, MYOC, MYOD1, MYOM3, MYT1L, N4BP1, NAA11, NAA40, NAALADL1, NAALADL2, NCBP2, NCK2, NCOA1, NCR3, NDUFA2, NDUFAB1, NDUFAF6, NDUFAF7, NDUFB9, NDUFS3, NDUFS4, NDUFV2, NECAB1, NEDD1, NEDD4L, NEK2, NEMF, NFE2, NFE2L3, NFYA, NFYB, NFYC, NGEF, NKIRAS2, NKX2-4, NLE1, NLRC3, NLRP13, NLRP8, NME8, NODAL, NOP2, NOTCH4, NPEPPS, NPIPB11, NR1H3, NR2C1, NR2E1, NRP1, NRSN2, NSF, NSRP1, NT5C, NTM, NTNG2, NUDT21, NUDT4, NUP160, NUP88, NUTM2A, NVL, NWD2, NXF1, NYAP1, OARD1, OAS1, OAS2, OAS3, OAZ3, ODAM, OGFOD1, OGFOD2, OOEP, OOSP2, OPN5, OR10G7, OR10K2, OR10T2, OR10V1, OR10Z1, OR2A1, OR2AE1, OR2AG2, OR2AK2, OR2B2, OR2L13, OR2L2, OR2L3, OR2L5, OR2M5, OR2V1, OR2V2, OR4A47, OR4C12, OR4C13, OR4C3, OR4F21, OR4K1, OR4K5, OR52D1, OR5AP2, OR5AR1, OR5B21, OR5K2, OR5M8, OR5T2, OR5T3, OR6K6, OR6N1, OR6N2, OR6Q1, OR8G1, OR8G5, OR8H1, OR8J1, OR8K3, OR8K5, OR8U3, OR9G1, OR9G4, ORAI3, ORMDL2, OSBPL1A, OSER1, OTUB1, OTUB2, OTULIN, OTULINL, P2RY1, P2RY11, PACS2, PADI4, PADI6, PAFAH1B2, PAG1, PAK4, PALD1, PAPSS1, PARP8, PAX4, PBX2, PCED1B, PCLAF, PCNA, PCNX1, PCNX4, PCSK5, PCSK7, PCSK9, PCTP, PDAP1, PDCD4, PDE11A, PDE4D, PDIA2, PDZD7, PDZK1IP1, PEF1, PEX16, PFDN1, PFDN5, PFKFB4, PFN1, PFN4, PGF, PGGT1B, PHB2, PHF13, PHLPP2, PHTF2, PHYHIP, PIAS1, PICALM, PICK1, PIGG, PIK3CB, PIK3R4, PILRA, PILRB, PIP4K2A, PIP4P2, PITPNA, PIWIL2, PJVK, PKP4, PLA2G2C, PLA2G2F, PLAT, PLCB2, PLCG2, PLD2, PLEC, PLEKHA1, PLEKHA3, PLEKHA6, PLK3, PLXND1, PMEPA1, POLE2, POLK, POLR1H, POLR2E, POLR3D, POP1, POU2AF1, POU2AF2, POU2AF3, POU2F3, PPAN, PPAN-P2RY11, PPIB, PPID, PPL, PPM1E, PPP1R11, PPP1R14C, PPP1R35, PPP1R36, PPP1R9A, PPP4C, PPP4R1, PPP4R3B, PPP4R4, PPT2, PRDM15, PRDM7, PRKAA2, PRKCE, PRKD2, PRKD3, PRKRA, PRLR, PROM1, PROSER1, PROX2, PRR11, PRR13, PRR27, PRRC2A, PRRT1, PRSS36, PRSS8, PSG9, PSMC3, PSMC6, PSMD9, PSMG3, PTCD1, PTCH2, PTCHD4, PTGFR, PTK2B, PTMS, PTPMT1, PTPN1, PTPN12, PTPN21, PTPN4, PTPN6, PTPRE, PTPRJ, PURA, PVRIG, PYCR3, QKI, QPCT, RAB11FIP3, RAB22A, RAB3IL1, RAB6B, RAB8B, RABAC1, RABEP1, RAC1, RAD21L1, RAD51C, RAF1, RALGAPB, RALGPS2, RANGAP1, RAPSN, RARB, RASGEF1C, RASGRP3, RAX2, RBBP4, RBBP9, RBCK1, RBFOX2, RBM20, RBMS1, RCC2, RCOR1, RCOR2, RDH5, REEP2, REEP6, RELN, RERE, REV1, RFFL, RFX3, RFX4, RGS16, RGS5, RHBDL1, RHBDL3, RHO, RHOQ, RHOT2, RHPN1, RIC8B, RIDA, RIIAD1, RIMBP3C, RIMS3, RIN3, RINL, RLF, RNF139, RNF145, RNF167, RNF214, RNF216, RNF43, RNF5, RNPC3, ROGDI, RORA, RPAIN, RPE, RPE65, RPIA, RPL13, RPS6, RPS6KL1, RPS8, RRBP1, RSPO2, RTF2, RTN4, RTN4RL2, RUNDC3B, RUNX2, RYR1, SAC3D1, SAE1, SALL1, SAMTOR, SAP25, SAPCD1, SAR1A, SAXO2, SC5D, SCAF11, SCARA3, SCARB1, SCFD1, SCIMP, SCN4A, SCRN3, SCTR, SDAD1, SDF2L1, SDHB, SDHD, SEC23B, SEC31B, SELE, SEMA4D, SEMA4G, SENP5, SEPTIN12, SEPTIN4, SERPINE1, SERPING1, SETD1A, SEZ6L2, SFTPD, SGIP1, SGMS2, SGSM2, SH2D2A, SH2D4B, SH3GLB1, SH3YL1, SHC4, SHFL, SHISA5, SHOC2, SIAH3, SIDT2, SIGLEC14, SIGLEC15, SIGLEC5, SIGLEC6, SIGLECL1, SIM2, SIRT6, SKA2, SKP1, SLA, SLC10A4, SLC16A5, SLC18B1, SLC20A2, SLC23A2, SLC24A2, SLC24A4, SLC25A11, SLC26A9, SLC29A4, SLC2A12, SLC2A4RG, SLC2A5, SLC2A7, SLC31A1, SLC35A4, SLC35C1, SLC35D1, SLC35G3, SLC39A13, SLC43A1, SLC45A1, SLC45A3, SLC4A9, SLC52A1, SLC61A1, SLC6A6, SLC9A8, SLCO6A1, SLF2, SLFN5, SLURP1, SLX4, SMARCAD1, SMARCB1, SMG8, SMIM19, SMIM22, SMOX, SMTN, SMYD3, SNAI1, SNCA, SND1, SNX1, SNX10, SNX15, SNX19, SNX22, SNX27, SOCS5, SORL1, SOS1, SOSTDC1, SOWAHB, SP9, SPACA1, SPACDR, SPATA12, SPATA2, SPATA7, SPDYE3, SPG7, SPI1, SPINK4, SPINT3, SPMAP2L, SPMIP3, SPMIP9, SPOCD1, SPPL2A, SPPL2C, SPRED2, SPRR2F, SPRYD4, SPTA1, SQSTM1, SRA1, SRR, SRXN1, SSBP1, SSBP4, ST6GALNAC3, ST8SIA3, STAG3, STAP1, STARD7, STBD1, STK32A, STK35, STPG2, STRN4, STUB1, STX1B, STX3, STX4, STX5, STXBP1, STYX, SUGT1, SULT1C2, SULT6B1, SUPT4H1, SUSD5, SYN2, SYNC, SYPL1, SYT17, SYVN1, TACR3, TAF6, TAF6L, TAFA1, TAGLN, TAL2, TAMM41, TANC2, TAP2, TAPBPL, TARDBP, TARS1, TAS2R3, TAS2R4, TAS2R41, TAS2R60, TASOR, TAT, TATDN1, TBATA, TBC1D13, TBC1D7, TBCK, TBKBP1, TBPL2, TBX1, TBX6, TC2N, TCAIM, TCERG1L, TCF7, TCP10L, TEAD1, TEDC1, TEK, TESC, TET2, TEX14, TEX22, TG, TGM4, THADA, THAP3, THEM6, THEMIS, THOC1, THRA, THSD1, THUMPD1, THUMPD2, TICAM2, TIGD5, TIMM10B, TIMM29, TIMP4, TIPRL, TJP1, TLCD3B, TLR6, TM4SF20, TM7SF2, TMC6, TMC8, TMCO6, TMED7, TMED7-TICAM2, TMED9, TMEM106B, TMEM117, TMEM121, TMEM131L, TMEM132E, TMEM163, TMEM168, TMEM169, TMEM179B, TMEM184A, TMEM223, TMEM230, TMEM243, TMEM259, TMEM37, TMEM38B, TMEM42, TMEM60, TMPRSS11A, TMPRSS11B, TMPRSS11E, TMPRSS11F, TMPRSS15, TNIP2, TNS3, TNXB, TOM1L2, TOP1MT, TOPAZ1, TP53I13, TP53INP1, TPBG, TPD52, TPD52L2, TPH2, TPM4, TPRX1, TPT1, TRAF3, TRAM1, TRAPPC14, TREM1, TREM2, TREML1, TREML2, TREML4, TREX1, TRIB3, TRIM22, TRIM3, TRIM35, TRIM37, TRIM4, TRIM49B, TRIM5, TRIM55, TRIM56, TRIM64C, TRIM7, TRIML2, TRIO, TRIOBP, TRIT1, TRMT61A, TRMU, TRPC4, TRPC4AP, TRPM1, TRPM7, TRPS1, TRPV4, TRRAP, TSBP1, TSC22D4, TSHZ2, TSPAN14, TSPAN4, TSPAN5, TSPEAR, TSPO2, TSPOAP1, TSR1, TSSK1B, TTC22, TTC7A, TTC7B, TTC8, TTN, TUBA1A, TUBB2A, TUBB2B, TVP23C, TVP23C-CDRT4, TWNK, TXNRD2, TYSND1, TYW5, UAP1, UBA6, UBD, UBE2L3, UBE2N, UBE3D, UBQLN3, UBR3, UBXN10, UCN2, UFC1, UGT2B17, UHRF1, UNC5CL, UQCRC1, UROD, USF2, USP14, USP17L2, USP17L7, USP24, USP35, USP50, USP6, USP6NL, USP8, VAC14, VAMP1, VAPB, VAV1, VAV3, VAX1, VEGFC, VIT, VKORC1, VNN1, VOPP1, VPS13D, VPS33A, VPS35L, VPS36, VPS51, VPS53, VSIG10L, VWA7, WAC, WDR12, WDR18, WDR24, WDR36, WDR55, WDR74, WDR90, WFDC11, WFDC2, WFDC8, WHRN, WIPF1, WIPI2, WIZ, WNT1, WNT3, WNT8B, WWOX, WWP2, WWTR1, XKR9, XPNPEP3, XRCC5, XRN2, YDJC, YES1, YJU2B, YLPM1, YTHDC1, YTHDC2, ZAR1, ZBED8L, ZBTB1, ZBTB12, ZBTB25, ZBTB41, ZBTB46, ZC3H14, ZC3H15, ZC3HAV1, ZC3HAV1L, ZCCHC2, ZCWPW1, ZDHHC3, ZDHHC5, ZEB1, ZFHX4, ZFP3, ZFP36L2, ZFP64, ZFPL1, ZKSCAN1, ZKSCAN5, ZKSCAN7, ZMAT2, ZNF160, ZNF17, ZNF19, ZNF197, ZNF217, ZNF254, ZNF283, ZNF3, ZNF35, ZNF384, ZNF394, ZNF408, ZNF430, ZNF438, ZNF445, ZNF45, ZNF484, ZNF501, ZNF502, ZNF521, ZNF548, ZNF564, ZNF594, ZNF595, ZNF596, ZNF622, ZNF623, ZNF652, ZNF655, ZNF660, ZNF667, ZNF668, ZNF680, ZNF707, ZNF710, ZNF714, ZNF730, ZNF736, ZNF770, ZNF787, ZNF789, ZNF800, ZNF816, ZNF830, ZNF852, ZNHIT2, ZP4, ZPR1, ZSCAN21, ZSCAN25, ZYX
Column: Table_1.XLSX-MAGMA_Disease_Gene_Lists-AD_MAGMA_Kunkle_1_822_genes
Caption: intersection of nucleus-related genes pertaining to LOAD risk identified groups of genes (Figure 2, **Supplementary Data 1**)  Click here for additional data file

Genes (616): ABCA3, ABCB9, ABCF3, ABHD12, ABRAXAS2, ACBD4, ACMSD, ACVR2A, ADAM15, ADAM33, AGAP1, AGER, AGPAT1, AIF1, AKAP12, AKAP7, ALKBH5, ALOXE3, ANKLE2, ANKRD2, ANKRD34B, ANO2, ANTXR2, AP2M1, ARAP3, ARG2, ARHGAP18, ARID3B, ARMH3, ARRDC4, ART3, AS3MT, ASB1, ASF1A, ASH1L, ATF6B, ATF7, ATG14, ATP11B, ATP1B2, ATP4B, ATP5MC2, ATP6V0A1, ATP6V1D, ATP6V1G2, ATPAF2, B3GALNT1, B3GNT5, BCKDK, BCL7C, BIN3, BIRC6, BLNK, BORCS7, BRD2, BST1, BTBD2, BTNL2, C10orf62, C10orf90, C18orf63, C1QL1, C2, C4A, C5orf24, C8orf58, CAB39L, CACNA1B, CAMK2D, CAMLG, CAMP, CARHSP1, CARMIL1, CATSPER3, CBS, CC2D2A, CC2D2B, CCAR2, CCDC158, CCDC62, CCDC69, CCDC77, CCHCR1, CCKBR, CCNJ, CCNT2, CCR10, CCR9, CCSER1, CCT3, CD38, CD68, CDC25A, CDK10, CDSN, CEACAM21, CEACAM4, CFAP95, CFB, CHADL, CHRNB1, CLCN3, CLEC19A, CLK3, CLN8, CLVS2, CNGA4, CNTN1, CNTNAP1, CNTNAP4, COASY, CPLX1, CRHR1, CSNK1G2, CTF1, CTIF, CTSB, CXCR6, CYP17A1, CYP1A1, CYP1A2, CYP21A2, CYRIB, DARS1, DCAF12, DCC, DCDC2, DCST1, DCST2, DCUN1D1, DDRGK1, DDX39B, DDX46, DGKQ, DLG2, DLG5, DLGAP5, DNAAF9, DNAH11, DNAH17, DNAH8, DOT1L, DPM3, DPY30, DRC3, DRG2, DSCAM, DVL3, DXO, DYNC1I1, ECI1, EDC3, EEF1AKMT2, EFNA1, EFNA3, EFNA4, EFTUD2, EGFL8, EGR3, EHMT2, EIF2B5, EIF2S1, EIF4A1, ELL, ELOVL3, ELOVL7, EP300, EPB41, ERCC8, FAM151B, FAM167A, FAM171A1, FAM171A2, FAM184A, FAM47E, FAM53B, FANCA, FASTKD5, FBRSL1, FBXL19, FBXL5, FBXO34, FCGR2A, FDFT1, FGF11, FGF8, FGFRL1, FIGN, FKBPL, FLII, FRA10AC1, FSD1L, FXR2, FYCO1, FYN, GAK, GALC, GARIN2, GATA4, GBF1, GCH1, GFRA4, GGCT, GID4, GIN1, GJC1, GLT8D1, GNAO1, GNL3, GOLGA3, GON4L, GOSR2, GPATCH8, GPNMB, GPR6, GPR65, GPRIN3, GPSM3, GRIA1, GRK5, GRM7, GRN, H1-6, H2AC1, H2AC12, H2AC13, H2AC14, H2AC15, H2AC6, H2BC1, H2BC12, H2BC13, H2BC14, H2BC15, H3C10, H4C11, H4C12, H4C3, HDHD2, HES7, HEXIM1, HEXIM2, HFE, HIGD1B, HIP1R, HK1, HLA-DMA, HLA-DMB, HLA-DOA, HLA-DOB, HLA-DQA1, HLA-DRA, HLA-DRB1, HOGA1, HSD17B1, HSD3B7, HSPA1A, HSPA1B, HSPA1L, HSPA6, HYCC1, IDUA, IER3IP1, IGF2BP3, IGSF9B, IL6, INPP5F, IP6K2, IQGAP2, IRAK2, IRF4, ISYNA1, ITGA2B, ITGA8, ITIH1, ITIH3, ITIH4, ITPA, ITPKA, ITPKB, JADE2, JAM3, KANSL1, KAT8, KCNIP4, KCNN3, KCNQ5, KDM5A, KIF3C, KLF7, KLHL7, KMT5A, KRTCAP2, KTN1, L3MBTL2, L3MBTL4, LACTB, LAMA2, LAMP3, LAMTOR2, LCE3A, LCE3B, LCORL, LCT, LDB1, LGALS3, LINGO3, LLGL1, LMBRD1, LMNA, LRRC1, LRRC4, LRRK2, LSM11, LSM2, LSM7, LST1, LTA, LTB, LTK, LZTS3, MAEA, MALSU1, MAP3K14, MAP3K19, MAP4K4, MAPK1IP1L, MAPT, MBD5, MBNL2, MCCC1, MCF2L2, MCM6, MCM9, MCUR1, MDGA2, MED17, MEMO1, METTL21C, MEX3A, MGAT5, MICB, MIEF2, MLX, MMRN1, MNAT1, MORN4, MPDU1, MPHOSPH9, MRS2, MTMR7, MUC19, MUSTN1, MYO15A, NAGLU, NCR2, NCR3, NDC1, NDUFAF2, NDUFV3, NEIL2, NEK4, NELFE, NEU1, NFKBIL1, NINL, NKX2-5, NLGN2, NLRC4, NMD3, NME6, NOLC1, NOTCH4, NPM3, NSF, NUCKS1, NUP42, NUP54, NUS1, OGA, OPCML, ORAI3, ORC3, ORC4, PACRG, PALS1, PAM, PBRM1, PBX2, PBXIP1, PCBD2, PCED1A, PCGF3, PDE10A, PDE4D, PDLIM2, PER1, PGS1, PITPNM2, PITX3, PKHD1, PKNOX1, PLCD3, PLEKHH1, PLEKHH3, PLXNA4, PM20D1, PMM2, PMVK, PNRC1, POLR2A, POM121L2, PPCDC, PPIP5K2, PPM1A, PPM1L, PPRC1, PRDM2, PROM1, PRSS16, PRSS3, PRSS36, PRSS53, PRSS8, PSMB8, PSMB9, PSMC3IP, PSORS1C1, PSORS1C2, PTCHD4, PTPRA, PTPRN2, PUM1, PYGB, PYGO2, R3HDM1, RAB25, RAB29, RAB3GAP1, RAI1, RANGAP1, RAP2A, RBMS3, RCAN2, RDH10, RDH11, RDH12, RETREG3, RGS10, RILPL2, RIMBP2, RIT2, RNF40, RNF5, RNPS1, ROBO2, RPAP1, RPL7, RPP25, RPRML, RPS6KA2, RUSF1, SAMD4A, SAR1B, SASH1, SAT2, SATB1, SCAMP5, SCARB2, SCCPDH, SCGN, SCN2A, SEC23IP, SEC24A, SEMA4A, SEMA7A, SENP3, SERPINI1, SETD1A, SGCZ, SH3GL2, SHANK2, SHBG, SHROOM3, SIGLEC1, SIPA1L2, SKIC2, SKOR2, SLC17A1, SLC17A3, SLC17A4, SLC25A44, SLC26A1, SLC2A13, SLC30A6, SLC35F1, SLC35G6, SLC41A1, SLC44A1, SLC44A4, SLC45A3, SLC49A3, SLC4A11, SLC50A1, SLC5A2, SLC6A13, SLC9A9, SMIM15, SNCA, SND1, SOBP, SOCS4, SOCS6, SORBS3, SOX15, SPAST, SPATA19, SPATA2L, SPATA32, SPCS1, SPEM1, SPEM2, SPIRE2, SPPL2B, SPPL2C, SPTSSB, SRD5A2, SREBF1, SRSF12, SSBP4, SSR2, STBD1, STH, STIMATE-MUSTN1, STK39, STX1B, STX4, SYNE1, SYT11, SYT17, TAP1, TAP2, TCF25, TFDP1, THG1L, TIAL1, TMEM102, TMEM132C, TMEM163, TMEM175, TMEM229B, TMEM256, TNF, TNFSF12, TNFSF12-TNFSF13, TNFSF13, TNS1, TNXB, TOM1L2, TOX3, TPM1, TPP2, TRERF1, TRIM46, TSACC, TSBP1, TTC27, TUBG1, TUBG2, TXNDC15, UBAP2, UBE2R2, UBL7, UBOX5, UBQLN4, UBTD1, UBXN4, UGT2A1, UGT2A2, UST, UTRN, VAMP2, VAMP4, VARS1, VIT, VKORC1, VPS13C, VPS16, VPS37A, VPS9D1, VSTM5, VTI1B, WDHD1, WDR4, WHR1, WNT3, WNT9B, YIPF1, YIPF4, ZBED11, ZBTB21, ZBTB4, ZBTB7B, ZDHHC14, ZFR, ZFYVE16, ZNF165, ZNF276, ZNF391, ZNF423, ZNF518A, ZNF589, ZNF629, ZNF646, ZNF668, ZRANB3
Column: Table_1.XLSX-MAGMA_Disease_Gene_Lists-PD_MAGMA_Nalls_et_al_621_genes
Caption: intersection of nucleus-related genes pertaining to LOAD risk identified groups of genes (Figure 2, **Supplementary Data 1**)  Click here for additional data file

Paper: PMC9243337 (part 1 of 2)
